Paper: PMC12903965 (part 2 of 3)
Source: Rummagene, which extracts columns of genes from supplementary tables. Genes are given as human symbols even where the study used another organism, and not in the table's order.

Column: ADVS-13-e08433-s001.xlsx-Table_S4-Unnamed_7
Genes (2073): A2M, AATF, ABAT, ABCA1, ABCA10, ABCA6, ABCA8, ABCA9, ABCB1, ABCB7, ABCC1, ABCC3, ABCC4, ABCC5, ABCC9, ABCD3, ABCF1, ABHD12, ABHD17C, ABI3BP, ABLIM1, ABO, ABR, ABTB2, ABTB3, ACACA, ACADVL, ACBD6, ACSL1, ACSL3, ACSL4, ACSS1, ACSS2, ACTA2, ACTB, ACTG2, ACTN1, ACTN4, ACTR3C, ACVR1B, ADAM19, ADAM33, ADAMTS1, ADAMTS6, ADAMTS9, ADAMTSL1, ADAP2, ADARB1, ADCY4, ADCY5, ADCY6, ADGRB3, ADGRF5, ADGRL2, ADGRL3, ADGRL4, ADGRV1, AEBP1, AFF3, AGAP1, AGBL1, AGBL4, AGO1, AGO2, AHCYL2, AHNAK, AK9, AKAP1, AKAP12, AKAP17A, AKAP6, AKT3, ALCAM, ALDH18A1, ALK, ALMS1, AMOTL1, ANK2, ANK3, ANKH, ANKHD1, ANKLE2, ANKMY1, ANKRD11, ANKRD16, ANKRD26, ANKRD28, ANKRD36, ANKRD36C, ANKRD49, ANKS1A, ANKS1B, ANKS6, ANLN, ANO2, ANO6, ANP32A, ANTXR1, ANTXR2, ANXA10, ANXA11, ANXA2, ANXA3, ANXA4, AOAH, AOPEP, AP1S2, AP2A2, AP3D1, APBB2, APCDD1, APIP, APOL1, APP, ARAP3, ARFGAP1, ARFGEF3, ARHGAP10, ARHGAP15, ARHGAP17, ARHGAP18, ARHGAP22, ARHGAP26, ARHGAP28, ARHGAP29, ARHGAP31, ARHGAP32, ARHGAP44, ARHGAP6, ARHGAP8, ARHGEF10, ARHGEF10L, ARHGEF12, ARHGEF26, ARHGEF28, ARHGEF3, ARHGEF38, ARHGEF7, ARID3A, ARID5B, ARL15, ARL17A, ARMC9, ARMCX5-GPRASP2, ARMH3, ARNT2, ARRB1, ARRDC3, ASAH1, ASAP1, ASCC3, ASIC2, ASS1, ASTN2, ATAD1, ATAD2, ATAD5, ATG7, ATM, ATP10B, ATP11A, ATP11C, ATP13A4, ATP1B1, ATP1B3, ATP2A2, ATP2B1, ATP2B4, ATP2C2, ATP4A, ATP4B, ATP5F1C, ATP7B, ATP8A1, ATP8A2, ATR, ATRNL1, AUTS2, AXIN2, AXL, B3GALNT2, B3GNT3, B4GALNT3, B4GALNT4, B4GALT1, BACE2, BACH2, BAIAP2L1, BAIAP2L2, BANK1, BARX2, BAZ1B, BBS9, BCL11A, BCL2, BCL2L1, BCLAF3, BCR, BDH1, BDP1, BICC1, BICD1, BIVM, BKGD, BLCAP, BLM, BLNK, BMERB1, BMP7, BMPR1A, BMPR2, BMS1, BNC2, BOC, BOD1L1, BPIFB1, BPTF, BRCA1, BRD2, BRD8, BRD9, BRIP1, BTG2, BTNL8, C1GALT1, C1S, C1orf21, C3, C3orf52, C8orf34, CA10, CA13, CA3, CA5B, CA8, CACHD1, CACNA1A, CACNA1C, CACNA1D, CACNA2D1, CACNA2D3, CACNB2, CADM1, CADM2, CADPS, CALCRL, CALD1, CALML4, CALN1, CAMK1D, CAMK2G, CAMTA1, CAPZB, CARD11, CARD8, CARMIL1, CARS2, CASP8, CASP8AP2, CASZ1, CAT, CATSPER2, CATSPERB, CAV1, CBFA2T2, CBLIF, CBR4, CBX3, CCAR1, CCDC102B, CCDC122, CCDC138, CCDC14, CCDC144A, CCDC146, CCDC171, CCDC50, CCDC7, CCDC80, CCDC88A, CCDC92, CCN1, CCN2, CCND2, CCND3, CCNH, CCNL1, CCSER1, CCSER2, CCZ1B, CD163, CD163L1, CD24, CD44, CD46, CD55, CD59, CD9, CD99, CDC123, CDC14A, CDC37, CDC42BPB, CDC42SE2, CDCP1, CDH11, CDH12, CDH13, CDH17, CDH18, CDH4, CDH5, CDHR2, CDHR3, CDHR5, CDK12, CDK14, CDK17, CDK18, CDK5RAP2, CDKAL1, CDRT4, CEACAM1, CEACAM5, CELF2, CEMIP, CEMIP2, CENPF, CENPP, CEP112, CEP152, CEP170B, CEP295, CEP57, CEP72, CERS4, CERS6, CFAP69, CFB, CFH, CFTR, CGNL1, CHAF1A, CHD1, CHD3, CHD4, CHD6, CHD7, CHDH, CHGA, CHLSN, CHMP3, CHMP4B, CHN1, CHRM3, CHST11, CKAP5, CKB, CLASP2, CLDN7, CLIC4, CLIC6, CLMN, CLMP, CLPTM1L, CLSPN, CLTCL1, CLVS1, CLYBL, CMPK1, CMSS1, CMTM8, CNBD1, CNKSR3, CNN1, CNN3, CNNM1, CNNM2, CNOT10, CNOT6L, CNST, CNTLN, CNTN4, CNTN5, CNTNAP2, CNTNAP3B, CNTNAP5, COA1, COBL, COBLL1, COG2, COG3, COG6, COL12A1, COL14A1, COL15A1, COL18A1, COL1A1, COL1A2, COL22A1, COL27A1, COL3A1, COL4A1, COL4A2, COL4A5, COL5A1, COL5A2, COL6A1, COL6A2, COL6A3, COQ8A, CORO1C, CORO2A, COX19, CPEB3, CPED1, CPNE4, CPNE8, CPQ, CRACD, CRACDL, CRACR2A, CREB3L1, CREB3L2, CREB5, CRIM1, CRISPLD2, CRLS1, CRTC3, CRYBG1, CRYBG3, CRYL1, CSGALNACT1, CSMD1, CSMD3, CSNK1G2, CSNK2A1, CSRP1, CTBP2, CTDSPL, CTNNA2, CTNNA3, CTNNAL1, CTNNB1, CTNND2, CTPS2, CTSB, CTTNBP2NL, CUL4A, CXCL2, CXCL3, CYFIP1, CYP2C18, CYP2C19, CYP3A5, CYRIB, CYTH1, CYTH3, CYYR1, DAAM1, DAAM2, DAB1, DAB2, DAB2IP, DACH1, DAP, DAP3, DAPK1, DAPK2, DCAF1, DCAKD, DCC, DCHS2, DCLK1, DCLK2, DCN, DDR2, DDX10, DDX11, DDX18, DDX21, DDX27, DDX46, DDX5, DDX60, DEK, DENND2A, DENND2B, DENND5A, DEPTOR, DET1, DGKA, DGKB, DGKD, DGKH, DGLUCY, DGUOK, DHRS3, DHX34, DHX36, DIAPH1, DIDO1, DIP2C, DIPK1A, DIPK2B, DIS3L, DISC1, DLC1, DLG2, DLGAP1, DLGAP2, DMD, DMXL2, DNA2, DNAAF9, DNAH14, DNAH6, DNAH7, DNAJB6, DNAJC10, DNAJC15, DNAJC2, DNAJC22, DNAJC3, DNAJC5, DNM1, DNM3, DNMT1, DNMT3A, DOCK10, DOCK2, DOCK3, DOCK4, DOCK6, DOCK8, DOCK9, DPH6, DPP10, DPP6, DPYD, DPYSL2, DPYSL3, DSC2, DSCAM, DSTN, DTNA, DTWD1, DUOX2, DYNC2H1, DYNC2I1, DYNC2I2, DYSF, DZIP1L, EBF1, ECE1, ECHDC2, ECT2, EDIL3, EEF1D, EEIG1, EEIG2, EEPD1, EFCAB13, EFNB2, EFR3A, EGFL7, EHF, EHMT1, EIF1AX, EIF2S2, EIF3A, EIF3J, EIF4G1, EIF5B, ELAPOR1, ELAVL1, ELK3, ELMO1, ELP3, EMC2, EMCN, EML1, EMP1, EMSY, ENAH, ENC1, ENG, ENOSF1, ENPP2, ENTPD1, ENTREP1, EP400, EPAS1, EPB41L1, EPB41L2, EPB41L4A, EPB41L5, EPCAM, EPHA2, EPHA6, EPHB1, EPHB2, EPHB3, EPHX2, EPPK1, EPS8L1, ERBB4, ERC1, ERC2, ERG, ERGIC1, ERI3, ERICH1, ERN1, ERO1A, ERO1B, ESF1, ESRRG, ESYT2, ETS1, ETS2, ETV6, EVA1C, EXOC6, EXT1, EYA1, EYA2, EYS, EZH2, EZR, F11R, F13A1, FA2H, FAAH2, FAF2, FAM107B, FAM111A, FAM135A, FAM161A, FAM171A1, FAM204A, FAM20A, FAM3B, FAM53B, FANCA, FANCC, FANCI, FAR2, FARP2, FARS2, FASTKD1, FAT1, FAT4, FBLN1, FBN1, FBXL13, FBXL4, FBXL7, FBXO32, FBXO41, FBXO42, FBXW4, FBXW8, FCGBP, FCGRT, FCHO2, FCHSD2, FDFT1, FDPS, FER, FER1L6, FERMT2, FGD4, FGD5, FGD6, FGF13, FGF14, FGF7, FGFR1, FGFR2, FGGY, FHIP1A, FHIP1B, FHL1, FHL2, FHOD3, FILIP1, FILIP1L, FKBP5, FLI1, FLNA, FLRT2, FLT1, FMN1, FMN2, FMNL2, FN1, FNBP1, FNDC3B, FNIP2, FOSL2, FOXO1, FOXP2, FRK, FRMD4A, FRMD4B, FRMD5, FRMPD4, FSTL1, FSTL5, FUT9, FYB1, FYN, GAB1, GABRG3, GALC, GALK2, GALNT17, GALNT18, GALNT7, GALNTL6, GAN, GARRE1, GART, GAS2, GAS6, GAS7, GATA6, GATAD2B, GBE1, GBP1, GBP2, GCNT2, GCNT3, GDA, GDAP1, GDPD5, GEM, GEMIN8, GGT7, GHR, GIPC1, GK5, GKN1, GLCE, GLI3, GLIS3, GLS, GMDS, GMPR, GMPS, GNA11, GNA14, GNB5, GNG12, GNG4, GNG7, GNPAT, GOLGA4, GOLGA8B, GOLGB1, GORASP2, GPC5, GPC6, GPHN, GPHRB, GPR137B, GPR155, GPR158, GPR160, GPR39, GPRC5A, GPRIN3, GPT2, GRAMD1A, GRAMD2A, GRB10, GRB2, GREM1, GREM2, GRID2, GRIK2, GRIN2D, GRIP1, GRK5, GRM7, GRTP1, GSAP, GSTO2, GTPBP10, GULP1, HDAC4, HDAC7, HDAC9, HDHD5, HEATR1, HEG1, HELB, HELLS, HEPH, HERC1, HERC2, HEXA, HIBCH, HIF1A, HIP1, HIPK3, HIVEP1, HIVEP2, HIVEP3, HKDC1, HMCN1, HMCN2, HMGCS1, HMGN3, HMGXB3, HMGXB4, HNF1B, HNF4A, HNF4G, HNRNPA2B1, HNRNPAB, HOMER2, HOXB3, HOXC6, HPCAL1, HPN, HPSE2, HS6ST3, HSD17B2, HSF1, HSP90AA1, HSP90AB1, HSPA12A, HSPA4, HSPA9, HSPD1, HSPG2, HSPH1, HYDIN, IARS1, ICA1, IFI16, IFNAR2, IFRD1, IFT54, IFT81, IGF1R, IGF2BP3, IGFBP7, IGSF9B, IL15, IL17RE, IL1RAPL1, IL1RAPL2, IL6ST, ILF3, IMMP2L, ING5, INPP4A, INPP5D, INSR, INTS10, INTS2, INTU, IQANK1, IQCJ-SCHIP1, IQGAP2, IQGAP3, IQSEC1, IRAG1, IRS2, ITGA1, ITGA5, ITGA6, ITGA8, ITGA9, ITGAV, ITGB8, ITGBL1, ITIH5, ITM2B, ITPK1, ITPKB, ITPKC, ITPR1, ITPR2, ITSN1, IVD, IVNS1ABP, JADE3, JAG1, JAM3, JPH1, JUND, KALRN, KANK1, KANK2, KANTR, KAT6A, KAZN, KCNB2, KCNH8, KCNIP4, KCNJ15, KCNJ3, KCNK1, KCNMA1, KCNMB2, KCNN4, KCNQ1, KCNQ3, KCNQ5, KCNT2, KCTD3, KIAA0319L, KIAA1549, KIAA1671, KIAA1958, KIF12, KIF15, KIF16B, KIF26B, KIF6, KIFAP3, KIRREL1, KIZ, KLC1, KLF12, KLF13, KLF5, KLF7, KLHDC4, KLHL1, KMT2A, KMT2B, KNOP1, KNTC1, KPNA4, KPNB1, KSR2, KYNU, LAMA2, LAMA3, LAMA4, LAMA5, LAMB1, LAMB3, LAMC1, LARGE1, LARP1, LARS1, LCLAT1, LCN2, LDAH, LDB2, LDLR, LDLRAD3, LDLRAD4, LGALS3, LGALS4, LGMN, LGR5, LGR6, LHFPL2, LHFPL6, LHPP, LIFR, LIMCH1, LIMS1, LINGO1, LINGO2, LINS1, LIPF, LIPH, LLGL2, LMBR1, LMBRD1, LMCD1, LMF1, LMNB1, LMOD1, LMTK2, LMTK3, LNX1, LNX2, LONRF2, LPAR1, LPIN1, LPIN2, LPP, LRIG1, LRMDA, LRP1, LRP1B, LRP4, LRPPRC, LRRC4C, LRRC8C, LRRK2, LRRTM4, LSAMP, LSG1, LTBP1, LTBP4, LUC7L3, LUZP2, LYN, LYRM4, MACC1, MACF1, MACROD1, MACROD2, MACROH2A1, MAD1L1, MAEA, MAGI1, MAGI2, MAL2, MALRD1, MAMDC2, MAML2, MAML3, MAN1A1, MAOB, MAP1B, MAP1LC3A, MAP2, MAP2K4, MAP2K6, MAP3K20, MAP3K21, MAP3K3, MAP3K5, MAP4K4, MAPK10, MAST4, MBD4, MBNL1, MBNL2, MBOAT2, MBTPS2, MCC, MCEE, MCF2L, MCPH1, MCTP1, MCTP2, MDGA2, MDN1, MECOM, MED4, MEF2A, MEF2C, MEIOB, MEIS1, MEIS2, MELK, MERTK, MFHAS1, MGAM2, MGAT4C, MGAT5, MGMT, MGST1, MICAL2, MICAL3, MICU3, MID1, MIS18BP1, MKI67, MLEC, MLXIP, MLXIPL, MMP28, MMS22L, MNX1, MOB3B, MOK, MOSPD2, MPDZ, MPP7, MPZL1, MRC2, MRE11, MROH6, MRPL42, MRPS28, MRTFB, MS4A6A, MS4A8, MSANTD4, MSH2, MSI2, MSL3, MSN, MSRA, MSRB3, MST1R, MT-ATP6, MT-CO1, MT-CO2, MT-CO3, MT-CYB, MT-ND1, MT-ND2, MT-ND3, MT-ND4, MTAP, MTCL1, MTERF4, MTHFD1L, MTIF2, MTSS1, MTUS1, MTUS2, MTX2, MUC1, MUC12, MUC13, MUC17, MUC3A, MUC4, MUC5AC, MUC5B, MUC6, MUCL3, MUSK, MVB12B, MXD1, MYCBP2, MYEOV, MYH11, MYH14, MYH9, MYL6, MYL9, MYLK, MYO10, MYO15B, MYO16, MYO18A, MYO1A, MYO1B, MYO1D, MYO1F, MYO5A, MYO5B, MYO6, MYO7B, MYO9B, MYOCD, MYRIP, MYT1L, NALCN, NALF1, NAP1L1, NAPA, NASP, NAV1, NAV2, NAV3, NBEA, NBEAL2, NCALD, NCAM1, NCAM2, NCEH1, NCK2, NCOA7, NDFIP2, NDRG1, NDUFAF5, NDUFAF6, NDUFV3, NEB, NEBL, NECTIN3, NEDD4, NEDD4L, NEDD9, NEGR1, NEK6, NELL1, NEO1, NEXN, NFASC, NFATC2, NFATC2IP, NFE2L2, NFIA, NFIB, NFIX, NGEF, NHS, NHSL3, NIBAN1, NID1, NINL, NIPAL3, NIPSNAP1, NKAIN2, NKAIN3, NKD1, NKTR, NLGN1, NLK, NLRP1, NMNAT3, NMT1, NOC3L, NOL8, NOM1, NOP14, NOP56, NOP58, NOS1AP, NOSTRIN, NOVA1, NPAS2, NPAS3, NPC1L1, NPHP4, NPIPB15, NPM1, NPNT, NPTN, NR2F2, NR3C1, NR4A1, NR5A2, NR6A1, NRDE2, NRG1, NRG3, NRP1, NRP2, NRXN1, NRXN3, NSD1, NSD2, NSUN7, NTM, NTN1, NTN4, NTRK2, NUCLEOLIN, NUFIP2, NUP214, NUSAP1, NXN, NXPH1, OAF, OBI1, OCLN, ODF2, ODF2L, OFD1, OLA1, OLFM2, OLFM4, ONECUT2, ONECUT3, OPCML, ORC4, OSBPL3, OSBPL8, OSMR, OTUD7A, OTULINL, PABPC1, PABPC4, PACRG, PACSIN2, PALLD, PALM2AKAP2, PALMD, PAM, PAPSS1, PARD6B, PARVA, PAWR, PAXBP1, PBX1, PBX3, PCBD2, PCBP3, PCCA, PCDH11X, PCDH15, PCDH7, PCDH9, PCED1B, PCGF5, PCID2, PCLAF, PCLO, PCMTD1, PCNT, PCNX1, PCNX2, PCSK5, PDE10A, PDE1A, PDE1C, PDE3A, PDE5A, PDE7B, PDGFC, PDGFRA, PDHA1, PDHX, PDIA5, PDLIM1, PDLIM3, PDLIM5, PDLIM7, PDSS1, PDXK, PDZD2, PDZD8, PDZRN3, PEAK1, PECAM1, PEDS1, PELI1, PELI2, PEX13, PGAP2, PGC, PGCKA1, PGM5, PHACTR1, PHF14, PHF20L1, PHF3, PHIP, PHKA2, PHLDB1, PHLDB2, PICALM, PID1, PIEZO2, PIGR, PIGU, PIK3C2B, PIK3C2G, PIK3CB, PIK3R3, PILRB, PINX1, PIP4K2A, PIP5K1B, PIR, PITPNA, PITPNC1, PITPNM2, PIWIL4, PKD2, PKDCC, PKHD1, PKM, PKP4, PLA2G4A, PLA2R1, PLAUR, PLCB1, PLCB4, PLCG2, PLCL1, PLD1, PLEC, PLEKHA1, PLEKHA6, PLEKHB2, PLEKHG1, PLEKHG3, PLEKHG6, PLEKHH1, PLEKHH2, PLEKHS1, PLOD2, PLPP1, PLS3, PLSCR1, PLSCR4, PLXDC2, PLXNA2, PLXNA4, PLXNB1, PLXNB2, PLXND1, PMEPA1, PMFBP1, PMM2, PNN, POLA1, POLB, POLE, POLQ, PON2, PPARGC1A, PPARGC1B, PPCDC, PPFIA1, PPFIA2, PPFIBP1, PPIG, PPL, PPM1B, PPM1E, PPM1H, PPM1L, PPP1R12A, PPP1R12B, PPP1R9A, PPP2R2B, PPP2R2D, PPP2R3A, PPP2R5A, PPP3CA, PRAG1, PRC1, PRDM16, PRELID2, PREP, PREX2, PRICKLE2, PRKAG2, PRKAR2B, PRKCA, PRKCH, PRKCZ, PRKD1, PRKDC, PRKG1, PRKN, PRLR, PRMT3, PROM1, PROX1, PRPF18, PRPF3, PRPF38B, PRPF6, PRR14L, PRR16, PRRC2C, PRSS23, PRSS3, PRSS51, PRUNE2, PRXL2A, PSAP, PSD3, PSMD7, PSMF1, PSMG4, PTCH1, PTGES3, PTK6, PTK7, PTMA, PTPN14, PTPN4, PTPRB, PTPRC, PTPRD, PTPRE, PTPRG, PTPRH, PTPRJ, PTPRK, PTPRM, PTPRN2, PTPRT, PTPRZ1, PUDP, PURA, QKI, QSER1, QTMAN, R3HCC1L, R3HDM2, RAB11FIP1, RAB11FIP2, RAB1A, RABL6, RAD18, RAD50, RAD51B, RAI1, RAI14, RALGAPA2, RALGDS, RALGPS1, RALYL, RAMP3, RANBP17, RANGAP1, RAP1B, RAP1GAP2, RAPGEF1, RAPGEF2, RAPGEF4, RAPGEF5, RASAL2, RASEF, RASGEF1B, RASGRF2, RASGRP3, RASSF4, RB1CC1, RBFOX1, RBFOX3, RBIS, RBM17, RBM25, RBM47, RBMS1, RBMS2, RBMS3, RBMX, RBPJ, RBPMS, RCAN1, RCAN2, RDH13, RDX, REG4, RELL1, REPS2, RERG, RESF1, RETREG1, REV3L, RFTN1, RFX2, RFX3, RGL3, RGS6, RGS7, RHBDD1, RHBDL2, RHEX, RHOBTB1, RHOJ, RHPN1, RHPN2, RIMBP2, RIMKLB, RIMS2, RIN2, RNASEH2B, RNF128, RNF130, RNF145, RNF149, RNF150, RNF168, RNF19A, RNF213, RNF220, RNF43, RNPEP, ROBO1, ROBO2, ROR1, ROR2, RORA, RPGR, RPH3AL, RPIA, RPL13, RPL31, RPL37, RPN2, RPS24, RPS4Y1, RPS6KA1, RPS6KA2, RPS6KA3, RREB1, RRM2, RTEL1, RUNX1T1, RYBP, RYR2, SACK1B, SACK1E, SAE1, SAMD12, SAMD4A, SAMD5, SAMHD1, SASH1, SAT1, SBNO2, SCAI, SCAMP1, SCAMP5, SCART1, SCGB2B2, SCML1, SCN8A, SDAD1, SDC2, SDCBP2, SDK1, SDK2, SEC11A, SEC14L1, SEC16A, SEC16B, SEC23B, SEC24D, SEC63, SEMA3A, SEMA4B, SEMA5A, SEMA6D, SENP5, SEPTIN11, SEPTIN9, SERBP1, SERGEF, SERINC2, SERPINB1, SERPINB5, SERPINB6, SESN3, SETBP1, SETX, SFMBT2, SFPQ, SFXN4, SFXN5, SGCD, SGCZ, SGIP1, SGPP2, SGSM1, SH3BGRL, SH3BP4, SH3PXD2A, SH3PXD2B, SH3RF3, SH3YL1, SHANK2, SHANK3, SHB, SHC3, SHISA6, SHROOM1, SHROOM3, SHROOM4, SHTN1, SIK2, SIK3, SIM2, SIMC1, SIRT5, SKAP1, SKIL, SLC12A2, SLC12A7, SLC12A8, SLC16A7, SLC1A1, SLC22A15, SLC22A23, SLC24A3, SLC25A13, SLC25A16, SLC25A21, SLC25A27, SLC27A6, SLC2A3, SLC35A3, SLC35B3, SLC36A4, SLC37A1, SLC38A1, SLC38A11, SLC38A2, SLC41A2, SLC43A1, SLC44A3, SLC44A4, SLC4A4, SLC4A7, SLC5A1, SLC7A1, SLC8A1, SLC9A2, SLC9A3, SLC9A4, SLC9A9, SLCO2A1, SLCO2B1, SLIT2, SLIT3, SLTM, SLX4IP, SMAD1, SMC4, SMC5, SMOC1, SMOC2, SMS, SMTN, SNED1, SNRK, SNTB1, SNTB2, SNTG1, SNTG2, SNX25, SNX29, SNX6, SOBP, SON, SORBS1, SORBS2, SORCS1, SORL1, SOX13, SOX5, SOX6, SPAG1, SPAG16, SPARCL1, SPATS2, SPECC1, SPEG, SPEN, SPINK5, SPNS2, SPOCK3, SPON1, SPRED1, SPTAN1, SPTBN1, SPTBN4, SRCIN1, SRD5A3, SREBF1, SREK1, SRGAP2, SRGAP3, SRPK1, SRPK2, SRRM2, SRRM3, SRRT, SRSF1, SRSF11, SSBP2, SSH1, SSH2, ST14, ST18, ST3GAL1, ST3GAL6, ST6GAL1, ST6GALNAC3, ST6GALNAC5, STAB1, STAMBPL1, STARD13, STARD9, STAT5B, STIL, STK10, STK11, STK32B, STK33, STK38L, STK39, STOM, STOX2, STPG2, STPG4, STRBP, STS, STX3, STXBP1, STXBP5L, STXBP6, SUCLA2, SUGCT, SUGP2, SULF1, SULF2, SULT1A1, SUPT3H, SUPT6H, SUSD6, SUZ12, SVEP1, SVIL, SWAP70, SYAP1, SYBU, SYN3, SYNCRIP, SYNE1, SYNJ2, SYNPO2, SYNPR, SYT1, SYT17, TACC1, TAF4, TAGLN, TANC2, TAPT1, TARBP1, TASP1, TATDN1, TBC1D1, TBC1D15, TBC1D16, TBC1D4, TBC1D8, TBC1D8B, TBC1D9B, TBCD, TBX2, TBXAS1, TC2N, TCEA3, TCERG1, TCF25, TCF3, TCF4, TCF7L1, TCOF1, TEAD1, TEK, TENM2, TENM3, TENT5A, TERF1, TESC, TEX2, TEX9, TFPI, TGFBR2, TGFBR3, TGOLN2, THBS1, THBS2, THRB, THSD4, THSD7A, THSD7B, TIAM1, TIMP2, TJP2, TLE4, TLL1, TM4SF1, TM9SF4, TMC5, TMC7, TMEM131L, TMEM132B, TMEM132D, TMEM163, TMEM164, TMEM168, TMEM178B, TMEM181, TMEM245, TMEM255B, TMEM45B, TMEM63A, TMLHE, TMOD1, TMPRSS2, TMTC1, TMTC2, TMTC4, TNC, TNFAIP2, TNFRSF10B, TNFRSF11A, TNFRSF19, TNFRSF21, TNRC6C, TNS1, TNS3, TNS4, TNXB, TONSL, TOP1MT, TOP2A, TOP6BL, TOPBP1, TOX, TOX3, TPCN1, TPD52, TPM1, TPM2, TPM4, TPR, TPRG1, TPST1, TRA2B, TRABD2A, TRAF5, TRAP1, TRAPPC2, TRAPPC9, TRERF1, TRIM24, TRIM31, TRIM52, TRIO, TRPC1, TRPC6, TRPM3, TRPS1, TSC22D1, TSGA10, TSHZ1, TSHZ2, TSNARE1, TSPAN14, TSPAN15, TSPAN3, TSPAN8, TSPAN9, TTC12, TTC28, TTC38, TTC6, TTC7B, TTF1, TTF2, TTI1, TTLL5, TTLL7, TUBGCP3, TUBGCP5, TUG1, TVP23C, TYMP, U2SURP, UACA, UBAC2, UBE2D2, UBE2E2, UBE2E3, UBE3D, UBL3, UCHL3, UCK2, UHRF2, ULK4, UNC13A, UNC13B, UNC5C, UNC5D, UNC80, UPRT, UQCRC2, URGCP, USH1C, USH2A, USP14, USP36, USP4, USP53, UTRN, VASP, VAV2, VCAN, VCL, VEGFC, VGLL4, VIL1, VIM, VOPP1, VPS13A, VPS37A, VSIG2, VWA2, VWA8, VWF, WAPL, WARS1, WASF2, WDFY2, WDR27, WDR35, WDR43, WNK1, WNK2, WNK4, WRN, WSB1, WWC1, WWP1, WWTR1, XAF1, XDH, XKR6, XKR9, XPNPEP1, XPO1, XRN2, YAP1, YBX3, YPEL2, YWHAE, ZBTB16, ZBTB20, ZBTB7A, ZC3H18, ZC3H8, ZC4H2, ZCCHC10, ZDHHC9, ZEB1, ZEB2, ZFHX3, ZFP30, ZFP36L1, ZFPM1, ZFPM2, ZFYVE16, ZFYVE27, ZGPAT, ZHX2, ZMIZ1, ZMYND8, ZNF133, ZNF195, ZNF248, ZNF334, ZNF337, ZNF33A, ZNF37A, ZNF385D, ZNF423, ZNF43, ZNF462, ZNF518A, ZNF521, ZNF532, ZNF536, ZNF544, ZNF586, ZNF587, ZNF609, ZNF611, ZNF618, ZNF638, ZNF69, ZNF704, ZNF709, ZNF710, ZNF83, ZNFX1, ZNG1B, ZNRF3, ZRANB3, ZRSR2, ZSCAN26, ZSWIM5

Column: ADVS-13-e08433-s001.xlsx-Table_S6-Table_S6_Markers_of_subtypes_in_CAFs
Genes (767): ABCA10, ABCA6, ABCA8, ABCA9, ABCC1, ABCC3, ABCC4, ABHD17C, ABI3BP, ABLIM1, ABTB2, ACADVL, ACER3, ACIN1, ACSS3, ACTA2, ACTB, ACTG1, ACTN1, ACVR2A, ADAM22, ADAM28, ADAMTS17, ADAMTS2, ADAMTSL1, ADAMTSL3, ADARB1, ADCY5, ADGRB3, ADGRD1, ADGRL3, ADH1B, AEBP1, AFAP1, AFF3, AHNAK, ALDH7A1, ALPK1, ALPK2, AMBRA1, AMOTL1, AMPD3, ANK2, ANK3, ANKLE2, ANKRD29, ANKRD33B, ANKRD36B, ANKRD36C, ANKS1B, ANO6, ANXA2, ANXA4, ANXA7, AP3D1, APBA2, ARFGAP1, ARGLU1, ARHGAP15, ARHGAP26, ARHGAP28, ARHGAP29, ARHGAP42, ARHGAP6, ARHGEF10L, ARHGEF26, ARHGEF3, ARL17A, ARMC9, ARNT2, ARPC2, ARRDC4, ARSJ, ASAP2, ASPA, ASPH, ASTN1, ATF3, ATP2A3, ATP2B1, ATP8A1, ATR, BACH1, BACH2, BAZ1A, BAZ2A, BCKDHB, BCL6, BDP1, BHLHE40, BICD1, BMAL1, BMAL2, BMERB1, BMP2K, BMP5, BNC2, BOD1L1, BRD4, C1orf21, C2CD2, C3, C7, CA5B, CAB39L, CACNA1C, CACNA2D1, CACNA2D3, CACNB2, CACNB4, CALD1, CAMK2D, CAPN8, CAPS2, CARMIL1, CATSPERB, CCDC170, CCDC80, CCDC88A, CCN1, CCN2, CCND2, CCNL2, CD200, CD44, CD47, CD55, CD82, CD99, CDC37, CDC42BPB, CDK12, CDK14, CDK17, CDON, CELF2, CEMIP2, CEP83, CEP85L, CFAP69, CFAP91, CFH, CGNL1, CHD3, CHD4, CHPT1, CHRM3, CIRBP, CLIP2, CLSTN3, CLU, CMSS1, CNOT1, COBLL1, COL12A1, COL14A1, COL15A1, COL1A1, COL1A2, COL22A1, COL27A1, COL3A1, COL4A3, COL4A4, COL4A5, COL5A3, COL6A2, COL6A3, COL7A1, COL8A1, COLEC12, CP, CR1L, CRACD, CREB5, CRIM1, CSGALNACT1, CSRNP3, CSTPP1, CTIF, CTPS2, CTSH, CTSS, CXCL3, CYBRD1, CYP7B1, DAAM1, DACH1, DAPK1, DAZL, DCBLD1, DCLK1, DCN, DDAH1, DDX24, DDX46, DDX5, DHRS3, DLC1, DLG2, DNAH14, DNAH7, DNAJC5, DOCK10, DOCK5, DOK6, DPY19L1, DPYSL3, DSCAML1, DTNA, DTWD1, DUSP1, DYNC1H1, DYNC1I1, DYNC2I1, DYNC2LI1, DZIP1, EBF1, EDIL3, EFEMP1, EFNA5, EGFR, EGR1, EHBP1L1, EIF3A, EIF5B, ELF3, ELL, ELMO1, EML1, ENOX1, EPB41L3, EPHA3, EPHB1, EPHB2, ERRFI1, ESR1, ESYT2, ETV6, EXOC3L4, EYA4, F3, FAM114A1, FAM133B, FAM13C, FAM171A1, FAM184A, FAM20C, FAS, FAT1, FAT4, FBLN1, FBN1, FBXL5, FCHSD2, FDX1, FGD6, FGF14, FGF7, FGFR1, FHL1, FHOD3, FILIP1, FKBP5, FLNA, FLNB, FLRT2, FN1, FOS, FOSB, FOXP2, FRY, FTH1, FYN, G3BP1, GARNL3, GAS7, GASK1A, GATAD1, GBP1, GEM, GGNBP2, GLIPR2, GNA14, GNAL, GNB1, GNG2, GOLGA3, GOLGA8B, GOLGB1, GON4L, GPR176, GREM1, GRID1, GRIP1, GSE1, GSN, GUCY1A1, GXYLT2, HBS1L, HDAC9, HEATR5A, HERC2, HIF1A, HIF3A, HIP1, HIPK2, HIVEP1, HLA-B, HMCN1, HMCN2, HP1BP3, HPGD, HRH1, HS3ST3A1, HSP90AA1, HSP90AB1, HSPD1, IER3, IFIH1, IFT43, IFT57, IGF1, IGF2BP2, IGFBP4, IGFBP5, IL15, IL1RAPL1, IL33, IL34, IL4R, ILF3, INHBA, INO80, INPP4A, INTS6L, ITGA1, ITGAV, ITGB1, ITGB8, ITIH5, ITM2B, JAG1, JAK2, JUN, JUND, KALRN, KCNIP1, KCNIP4, KCNT2, KIAA1217, KIF26B, KLF12, KLHDC4, KLHL13, KLHL29, KLHL5, LAMA2, LAMA3, LAMA4, LAMB1, LAMC2, LAP3, LDLRAD4, LENG8, LGI2, LIFR, LIN7A, LINGO1, LMCD1, LMO7, LOXL2, LPAR1, LRCH1, LRFN5, LRIG1, LRIG3, LRMDA, LRP1, LRRC4C, LRRFIP2, LRRK1, LRRK2, LTBP1, LTBP2, LUC7L3, LUZP1, MACF1, MACROD2, MAGI3, MAMDC2, MAN1A1, MAOB, MAP1LC3A, MAP2K5, MAP3K20, MAPK8IP3, MB21D2, MBNL1, MBP, MCTP2, MDN1, ME3, MEIS1, MEIS2, MFF, MFHAS1, MGP, MICAL2, MID1, MIPOL1, MLPH, MMP2, MOB3B, MOXD1, MPZL1, MRC2, MRPS27, MTHFD1L, MTSS1, MTUS1, MTX2, MUC1, MUC5AC, MUC6, MUSK, MYH11, MYH9, MYLK, MYO10, MYO15B, MYO16, MYO1D, MYO1E, MYO9B, NALF1, NAMPT, NAV3, NBEA, NCAM2, NCEH1, NCS1, NECTIN2, NEDD4, NEK6, NEO1, NFASC, NFIA, NFIB, NFIX, NFKB1, NFKB2, NFKBIA, NHSL2, NLGN4Y, NMT1, NOC3L, NOD1, NOP56, NOTCH2, NOTCH2NLC, NOVA1, NPAS2, NPAS3, NRG1, NRIP1, NRP1, NRXN3, NSD2, NTM, OAF, OSBPL8, OTULIN, PABPC1, PACS1, PAK3, PALLD, PALM2AKAP2, PAM, PAPLN, PAPPA, PAPSS1, PAPSS2, PARD3B, PARM1, PBX1, PBX3, PCBP3, PCDH11X, PCDH11Y, PCDH15, PCDH7, PDE10A, PDE1C, PDE3A, PDE4B, PDE4DIP, PDE7B, PDE9A, PDGFC, PDGFD, PDIA5, PDLIM3, PDLIM5, PDPN, PDZRN3, PFKFB3, PGS1, PHLDB2, PHLPP2, PIEZO2, PIK3R3, PITPNC1, PIWIL4, PKNOX2, PLA2G4C, PLAGL1, PLCB1, PLCB4, PLCL2, PLD1, PLEC, PLPP1, PLPP3, PNN, POGLUT1, POSTN, PPA1, PPA2, PPARD, PPFIA1, PPFIA2, PPFIBP2, PPM1K, PPP1R12B, PPP3CA, PRDM1, PRDM11, PRKAG2, PRKCE, PRKG1, PROS1, PRP4K, PRPF38B, PRR14L, PRR16, PRRC2C, PRRX1, PRUNE2, PSD3, PTGDS, PTMA, PTPRE, PTPRJ, PTPRK, PTPRM, PTPRT, RAB31, RAI14, RAI2, RANBP17, RARB, RBM25, RBM5, RBM6, RBMS2, RBP5, RCL1, REEP5, RELB, RERG, RFTN1, RFX2, RGL1, RGS7, RHOA, RIOX2, RIPOR3, RNF145, RNF150, RNF19A, RNF213, RNF38, ROBO1, ROBO2, ROR1, RPS6KA2, RPS6KA5, RRBP1, RSPO3, RSRC2, RUFY2, RUNX1, RUNX1T1, SASH1, SAT1, SCARB2, SCD5, SCMH1, SCML1, SDK1, SELENOI, SEMA3C, SEMA5A, SENP5, SEPTIN9, SERPINB9, SETBP1, SGPL1, SH3BGRL, SH3BGRL2, SIK2, SIPA1L1, SIPA1L2, SIPA1L3, SIRAL2, SKI, SKIL, SLC22A3, SLC25A16, SLC25A27, SLC2A3, SLC30A7, SLC35F2, SLC38A11, SLC4A7, SLC7A2, SLC8A1, SLC9A9, SLCO2A1, SLCO2B1, SLIT2, SLIT3, SMARCA4, SMOC2, SMURF2, SNAP91, SNED1, SOD2, SORBS1, SORCS1, SOX6, SPARCL1, SPATS2, SPECC1, SPEN, SPIDR, SPON1, SPOPL, SPTAN1, SPTLC3, SREBF2, SREK1, SRRM2, SRSF11, SSBP3, SSH1, ST3GAL1, ST3GAL4, ST6GALNAC5, ST8SIA1, STAT2, STEAP2, STIM2, STXBP6, SULF1, SUSD1, SV2B, SVEP1, SYNDIG1, SYNE2, SYNJ2, SYNPO2, SYT1, TACC1, TAF1D, TANC1, TARBP1, TBC1D12, TBC1D4, TBC1D9, TBX2, TCF25, TCIM, TDRP, TENM2, TENM3, TENM4, TENT5A, TGFBR2, TGFBR3, THBS1, THSD4, THSD7A, TLE4, TM7SF3, TMC5, TMEM108, TMEM123, TMEM131L, TMEM132C, TMEM150C, TMEM178B, TMEM259, TMTC1, TMTC2, TNC, TNFAIP3, TNFRSF1B, TNFSF13B, TNIK, TNRC6C, TNS3, TNXB, TOM1L1, TOX, TPM1, TPM4, TPR, TRABD2B, TRAF1, TRAF3, TRAPPC10, TRHDE, TRIO, TRMT11, TRPC1, TULP4, TYMP, UBAP2, UBC, UBE2D2, UBR4, UGCG, UNC5C, USP31, USP33, USP53, USP9Y, UST, UTY, VCAM1, VCL, VEGFC, VPS13A, VRK2, WDR27, WDR43, WLS, WTAP, XKR4, XYLT1, ZC3H12C, ZDHHC14, ZFC3H1, ZFP36, ZFP36L1, ZFP36L2, ZFPM2, ZHX2, ZNF267, ZNF385B, ZNF423, ZNF704, ZNF83, ZNF91, ZNG1E

Column: ADVS-13-e08433-s001.xlsx-Table_S6-Unnamed_7
Genes (766): ABCA10, ABCA6, ABCA8, ABCA9, ABCC1, ABCC3, ABCC4, ABHD17C, ABI3BP, ABLIM1, ABTB2, ACADVL, ACER3, ACIN1, ACSS3, ACTA2, ACTB, ACTG1, ACTN1, ACVR2A, ADAM22, ADAM28, ADAMTS17, ADAMTS2, ADAMTSL1, ADAMTSL3, ADARB1, ADCY5, ADGRB3, ADGRD1, ADGRL3, ADH1B, AEBP1, AFAP1, AFF3, AHNAK, ALDH7A1, ALPK1, ALPK2, AMBRA1, AMOTL1, AMPD3, ANK2, ANK3, ANKLE2, ANKRD29, ANKRD33B, ANKRD36B, ANKRD36C, ANKS1B, ANO6, ANXA2, ANXA4, ANXA7, AP3D1, APBA2, ARFGAP1, ARGLU1, ARHGAP15, ARHGAP26, ARHGAP28, ARHGAP29, ARHGAP42, ARHGAP6, ARHGEF10L, ARHGEF26, ARHGEF3, ARL17A, ARMC9, ARNT2, ARPC2, ARRDC4, ARSJ, ASAP2, ASPA, ASPH, ASTN1, ATF3, ATP2A3, ATP2B1, ATP8A1, ATR, BACH1, BACH2, BAZ1A, BAZ2A, BCKDHB, BCL6, BDP1, BHLHE40, BICD1, BMAL1, BMAL2, BMERB1, BMP2K, BMP5, BNC2, BOD1L1, BRD4, C1orf21, C2CD2, C3, C7, CA5B, CAB39L, CACNA1C, CACNA2D1, CACNA2D3, CACNB2, CACNB4, CALD1, CAMK2D, CAPN8, CAPS2, CARMIL1, CATSPERB, CCDC170, CCDC80, CCDC88A, CCN1, CCN2, CCND2, CCNL2, CD200, CD44, CD47, CD55, CD82, CD99, CDC37, CDC42BPB, CDK12, CDK14, CDK17, CDON, CELF2, CEMIP2, CEP83, CEP85L, CFAP69, CFAP91, CFH, CGNL1, CHD3, CHD4, CHPT1, CHRM3, CIRBP, CLIP2, CLSTN3, CLU, CMSS1, CNOT1, COBLL1, COL12A1, COL14A1, COL15A1, COL1A1, COL1A2, COL22A1, COL27A1, COL3A1, COL4A3, COL4A4, COL4A5, COL5A3, COL6A2, COL6A3, COL7A1, COL8A1, COLEC12, CP, CR1L, CRACD, CREB5, CRIM1, CSGALNACT1, CSRNP3, CSTPP1, CTIF, CTPS2, CTSH, CTSS, CXCL3, CYBRD1, CYP7B1, DAAM1, DACH1, DAPK1, DAZL, DCBLD1, DCLK1, DCN, DDAH1, DDX24, DDX46, DDX5, DHRS3, DLC1, DLG2, DNAH14, DNAH7, DNAJC5, DOCK10, DOCK5, DOK6, DPY19L1, DPYSL3, DSCAML1, DTNA, DTWD1, DUSP1, DYNC1H1, DYNC1I1, DYNC2I1, DYNC2LI1, DZIP1, EBF1, EDIL3, EFEMP1, EFNA5, EGFR, EGR1, EHBP1L1, EIF3A, EIF5B, ELF3, ELL, ELMO1, EML1, ENOX1, EPB41L3, EPHA3, EPHB1, EPHB2, ERRFI1, ESR1, ESYT2, ETV6, EXOC3L4, EYA4, F3, FAM114A1, FAM133B, FAM13C, FAM171A1, FAM184A, FAM20C, FAS, FAT1, FAT4, FBLN1, FBN1, FBXL5, FCHSD2, FDX1, FGD6, FGF14, FGF7, FGFR1, FHL1, FHOD3, FILIP1, FKBP5, FLNA, FLNB, FLRT2, FN1, FOS, FOSB, FOXP2, FRY, FTH1, FYN, G3BP1, GARNL3, GAS7, GASK1A, GATAD1, GBP1, GEM, GGNBP2, GLIPR2, GNA14, GNAL, GNB1, GNG2, GOLGA3, GOLGA8B, GOLGB1, GON4L, GPR176, GREM1, GRID1, GRIP1, GSE1, GSN, GUCY1A1, GXYLT2, HBS1L, HDAC9, HEATR5A, HERC2, HIF1A, HIF3A, HIP1, HIPK2, HIVEP1, HLA-B, HMCN1, HMCN2, HP1BP3, HPGD, HRH1, HS3ST3A1, HSP90AA1, HSP90AB1, HSPD1, IER3, IFIH1, IFT43, IFT57, IGF1, IGF2BP2, IGFBP4, IGFBP5, IL15, IL1RAPL1, IL33, IL34, IL4R, ILF3, INHBA, INO80, INPP4A, INTS6L, ITGA1, ITGAV, ITGB1, ITGB8, ITIH5, ITM2B, JAG1, JAK2, JUN, JUND, KALRN, KCNIP1, KCNIP4, KCNT2, KIAA1217, KIF26B, KLF12, KLHDC4, KLHL13, KLHL29, KLHL5, LAMA2, LAMA3, LAMA4, LAMB1, LAMC2, LAP3, LDLRAD4, LENG8, LGI2, LIFR, LIN7A, LINGO1, LMCD1, LMO7, LOXL2, LPAR1, LRCH1, LRFN5, LRIG1, LRIG3, LRMDA, LRP1, LRRC4C, LRRFIP2, LRRK1, LRRK2, LTBP1, LTBP2, LUC7L3, LUZP1, MACF1, MACROD2, MAGI3, MAMDC2, MAN1A1, MAOB, MAP1LC3A, MAP2K5, MAP3K20, MAPK8IP3, MB21D2, MBNL1, MBP, MCTP2, MDN1, ME3, MEIS1, MEIS2, MFF, MFHAS1, MGP, MICAL2, MID1, MIPOL1, MLPH, MMP2, MOB3B, MOXD1, MPZL1, MRC2, MRPS27, MTHFD1L, MTSS1, MTUS1, MTX2, MUC1, MUC5AC, MUC6, MUSK, MYH11, MYH9, MYLK, MYO10, MYO15B, MYO16, MYO1D, MYO1E, MYO9B, NALF1, NAMPT, NAV3, NBEA, NCAM2, NCEH1, NCS1, NECTIN2, NEDD4, NEK6, NEO1, NFASC, NFIA, NFIB, NFIX, NFKB1, NFKB2, NFKBIA, NHSL2, NLGN4Y, NMT1, NOC3L, NOD1, NOP56, NOTCH2, NOTCH2NLC, NOVA1, NPAS2, NPAS3, NRG1, NRIP1, NRP1, NRXN3, NSD2, NTM, OAF, OSBPL8, OTULIN, PABPC1, PACS1, PAK3, PALLD, PALM2AKAP2, PAM, PAPLN, PAPPA, PAPSS1, PAPSS2, PARD3B, PARM1, PBX1, PBX3, PCBP3, PCDH11X, PCDH11Y, PCDH15, PCDH7, PDE10A, PDE1C, PDE3A, PDE4B, PDE4DIP, PDE7B, PDE9A, PDGFC, PDGFD, PDIA5, PDLIM3, PDLIM5, PDPN, PDZRN3, PFKFB3, PGS1, PHLDB2, PHLPP2, PIEZO2, PIK3R3, PITPNC1, PIWIL4, PKNOX2, PLA2G4C, PLAGL1, PLCB1, PLCB4, PLCL2, PLD1, PLEC, PLPP1, PLPP3, PNN, POGLUT1, POSTN, PPA1, PPA2, PPARD, PPFIA1, PPFIA2, PPFIBP2, PPM1K, PPP1R12B, PPP3CA, PRDM1, PRKAG2, PRKCE, PRKG1, PROS1, PRP4K, PRPF38B, PRR14L, PRR16, PRRC2C, PRRX1, PRUNE2, PSD3, PTGDS, PTMA, PTPRE, PTPRJ, PTPRK, PTPRM, PTPRT, RAB31, RAI14, RAI2, RANBP17, RARB, RBM25, RBM5, RBM6, RBMS2, RBP5, RCL1, REEP5, RELB, RERG, RFTN1, RFX2, RGL1, RGS7, RHOA, RIOX2, RIPOR3, RNF145, RNF150, RNF19A, RNF213, RNF38, ROBO1, ROBO2, ROR1, RPS6KA2, RPS6KA5, RRBP1, RSPO3, RSRC2, RUFY2, RUNX1, RUNX1T1, SASH1, SAT1, SCARB2, SCD5, SCMH1, SCML1, SDK1, SELENOI, SEMA3C, SEMA5A, SENP5, SEPTIN9, SERPINB9, SETBP1, SGPL1, SH3BGRL, SH3BGRL2, SIK2, SIPA1L1, SIPA1L2, SIPA1L3, SIRAL2, SKI, SKIL, SLC22A3, SLC25A16, SLC25A27, SLC2A3, SLC30A7, SLC35F2, SLC38A11, SLC4A7, SLC7A2, SLC8A1, SLC9A9, SLCO2A1, SLCO2B1, SLIT2, SLIT3, SMARCA4, SMOC2, SMURF2, SNAP91, SNED1, SOD2, SORBS1, SORCS1, SOX6, SPARCL1, SPATS2, SPECC1, SPEN, SPIDR, SPON1, SPOPL, SPTAN1, SPTLC3, SREBF2, SREK1, SRRM2, SRSF11, SSBP3, SSH1, ST3GAL1, ST3GAL4, ST6GALNAC5, ST8SIA1, STAT2, STEAP2, STIM2, STXBP6, SULF1, SUSD1, SV2B, SVEP1, SYNDIG1, SYNE2, SYNJ2, SYNPO2, SYT1, TACC1, TAF1D, TANC1, TARBP1, TBC1D12, TBC1D4, TBC1D9, TBX2, TCF25, TCIM, TDRP, TENM2, TENM3, TENM4, TENT5A, TGFBR2, TGFBR3, THBS1, THSD4, THSD7A, TLE4, TM7SF3, TMC5, TMEM108, TMEM123, TMEM131L, TMEM132C, TMEM150C, TMEM178B, TMEM259, TMTC1, TMTC2, TNC, TNFAIP3, TNFRSF1B, TNFSF13B, TNIK, TNRC6C, TNS3, TNXB, TOM1L1, TOX, TPM1, TPM4, TPR, TRABD2B, TRAF1, TRAF3, TRAPPC10, TRHDE, TRIO, TRMT11, TRPC1, TULP4, TYMP, UBAP2, UBC, UBE2D2, UBR4, UGCG, UNC5C, USP31, USP33, USP53, USP9Y, UST, UTY, VCAM1, VCL, VEGFC, VPS13A, VRK2, WDR27, WDR43, WLS, WTAP, XKR4, XYLT1, ZC3H12C, ZDHHC14, ZFC3H1, ZFP36, ZFP36L1, ZFP36L2, ZFPM2, ZHX2, ZNF267, ZNF385B, ZNF423, ZNF704, ZNF83, ZNF91, ZNG1E
